Gene lists read by software from the paper's tables and supplementary files (Rummagene). Names were converted to human gene symbols, whatever the organism studied; row order is not kept.

Genes (949): ACBD5, R3HDM2, PRDX2, DLD, PRMT2, TMCC3, EBP, MCM4, TIMM23, PIN4, GNPAT, GPN3, RTRAF, WDFY4, WDR11, MCFD2, PCMT1, OAS1, WDR45B, NDUFA5, SAP30BP, POLR3GL, BABAM2, ADSS2, CLEC2B, NDUFC1, AMDHD2, UBXN11, FRMD8, RNASE1, TIA1, PAPSS2, GALC, CD72, RCSD1, NUDCD2, MPST, HSPA13, BOLA2B, MPC1, RETREG2, ARL2, ANKRD44, PARL, NFKBIB, PGRMC1, GBE1, DCAF11, RAB27A, CAMK1D, PSMD14, M6PR, EMP1, IGFLR1, GASK1B, RPP30, MRFAP1, RNF11, ZNF395, NCAPH2, FASTK, BSDC1, PHF19, RABGAP1, BTN2A1, EIF3D, SUGT1, COQ10B, BOLA3, MED28, BIRC2, SCP2, NDUFS1, ITPA, FAM91A1, DNAJB12, PRPF38A, PHTF2, SMU1, LUC7L, CHRAC1, ZNG1A, RBM42, FKBP4, NEDD8, MRPL15, ASCC3, RPS6KB2, CD48, UBAC2, ATP6V1E1, TIMMDC1, MAP1S, MIIP, PAXX, EFCAB14, NUP188, CCNC, STX10, IREB2, IKZF1, PRPF38B, PLPBP, ATF2, LNPK, PTPN2, LPCAT2, GM2A, MAU2, SNRPC, PDHA1, CPPED1, CLTB, MAGT1, FLCN, SF3B6, C8orf33, CARD16, REX1BD, WDR18, PRELID1, SNX6, PPP2R5C, PPA1, DNAJB9, TRNAU1AP, NABP1, PCNA, NAIP, WDR82, RP2, C1orf35, RAB5A, TOR1A, POM121C, PAN3, PEF1, ZBTB1, PIP5K1A, EDEM3, LDLRAD4, PDCD10, CCT8, PTGS1, WHAMM, PARP4, EMC4, TSR2, CDK11B, MTF2, RTL8A, EPC1, TRAK1, PLXNA3, ARNT, USP39, TMEM87A, DDB1, VPS4A, HFE, ZBTB4, CCNY, ZDHHC6, COPS3, SNAPIN, SELENOS, CXXC1, TAP2, IRF3, BROX, RPA1, TMEM50B, SPIN1, PDCL3, CKAP5, SNRPA, BZW1, COPS8, RUVBL2, ADCK2, GLUL, DCTPP1, MRPS25, RAB3GAP1, GFM1, KDSR, ZNF148, PKIB, GABPB1, SLC25A25, C9orf78, NIBAN1, MKNK2, CDC26, SETD2, HLA-DOA, THOC7, OSM, TK2, ZFAND2A, RDH11, GTF2F2, SNRPE, CHFR, IRF9, TMT1A, FOXN2, CYP20A1, SP140L, CENPW, PSMB8, JKAMP, MBNL2, ALG5, TRAPPC1, CDK12, VEZF1, TAP1, SIN3A, FTL, RAB42, TWF1, ARGLU1, HARS1, TADA3, ATG13, CARS1, PPP6R3, EMC3, ANAPC5, APH1B, TRAP1, ELK3, NUDT22, IFNAR2, PSPC1, UQCC5, LAT2, TAF9, GLIPR1, CLN3, PISD, USP24, IL18, PSMD10, NUDT1, XPOT, NSD1, CUL1, AFMID, SERINC3, NDUFS8, SUMF1, BABAM1, ATRAID, SPG11, ETNK1, ECHDC1, MPEG1, SPCS3, ERGIC1, VBP1, TARS1, MAZ, LRRC25, TOR1AIP1, FDPS, TWF2, GOLIM4, ERGIC3, MRPS21, MRPL42, SAT1, USP1, POU2F2, PHPT1, TIMM13, CCS, ZNF24, GPRIN3, ANKRD40, AK3, NCF2, PIK3IP1, SEC22B, ITPK1, GGCX, RNF19A, MRPS5, SUCLG1, DNAJC7, UTP11, GRIPAP1, UGP2, FTH1, CAT, ERLEC1, UNC119, SEC11C, NOC2L, LSM12, ZKSCAN1, MICU1, CUEDC2, G6PD, RASSF5, TFG, LEPROTL1, PYCR2, ARMCX3, PPCS, ARHGAP1, GRSF1, GATD3, APP, KEAP1, MARCO, CHTOP, NHLRC3, LY86, TPGS2, CNP, ANP32E, CAMK2D, LAP3, B3GAT3, RBCK1, DERA, RNF4, MRPL24, ANKRD9, DOK1, CD47, HIGD2A, AOAH, PGLS, COA3, ALDH16A1, NDUFB5, SIGLEC7, FAM133B, CMC1, INTS10, ITFG1, SYPL1, ZNF451, ILK, HSD17B11, TIMM17A, HMGN3, GBP1, SKA2, DDA1, SRP9, FH, UBE2I, NFX1, JAK3, TM9SF4, WASHC2C, ATXN10, PIP4K2A, XPNPEP1, LAPTM5, IAH1, PYURF, HERPUD2, PWP1, TBC1D5, DOCK5, UBE2W, PTPN11, UBE2Q2, SNX4, PPP1R11, ME2, TRIM27, BUD23, MAF1, CASP1, NDUFA8, TMEM126A, MRPL20, MAN2B2, YARS1, SSR3, NUBP2, MIF, CYBC1, NPIPB3, NAA15, FADS1, NCSTN, PARP9, NEK9, TRPM7, MGRN1, DPYD, APPL1, PRPF6, PECAM1, IGFBP7, BOD1L1, PCBD1, CDKN1B, DHPS, SNAP23, SLC25A36, CTNNBL1, NDUFAF2, MPHOSPH6, E2F4, LIMD2, RGS19, TP53I11, SDHD, WNT5A, CCZ1, FBXL5, CD33, NME2, MIF4GD, SLC8A1, CLNS1A, TSNAX, JMJD6, CMAS, NOL7, TMEM106C, MYO1E, PCMTD1, GMPR2, LRPPRC, ACAT1, TSTD1, AIDA, ENOPH1, ARFGAP3, TTC17, RANBP3, PGM1, ITPR2, BBLN, MKKS, CLIC4, TMEM259, PUF60, MLLT6, DDT, SIRAL2, MADD, UBE2V2, ALDH3B1, TES, FES, SEC13, FPR3, CAPRIN1, RFC2, TSG101, UBL7, TSPYL1, SLU7, POLR2K, DYNC1LI1, EGLN2, B2M, SOX4, RNF40, PTRHD1, NXT1, RRM2B, RIN2, STIP1, TM9SF2, SLC50A1, TFPT, SAMHD1, CCDC6, VAMP2, APIP, LAMTOR4, DDX6, COMT, OSTF1, TMEM18, FDFT1, RAB21, HK2, RPAIN, DHX29, APOBEC3C, NFE2L1, PLCB2, UPF3A, APEX1, MRPL3, GLOD4, UBE2D1, WDR33, PPIL4, NDUFA12, LLPH, CIZ1, CCDC167, DGCR6L, RGCC, RCBTB2, VAMP5, PAPSS1, RABEP1, ADH5, CIC, SLC38A10, SSNA1, NUP85, VPS37A, SCAF4, SEMA4D, PPP6C, BIN2, PITPNB, PDLIM5, PIK3C2A, TERF2IP, EXOSC1, CRIP1, NSRP1, ATP8B4, SUCLG2, TMX2, MGAT4A, MAN1B1, COMMD7, DDX19B, HPS3, WIPF2, ABI3, ANPEP, SDHA, ZNF593, NSMCE1, MDM2, DUSP23, BLOC1S6, RSRC1, RAB9A, IVD, RBM34, CCDC28A, STAT2, DDX1, IMP4, TMEM33, USP10, CLASP2, DRG1, RAB11B, RAP2C, SBNO2, GPBP1L1, UNC50, BUB3, DNAJB6, CPSF7, ARRDC3, MYG1, SERPING1, CWF19L2, MTHFR, RIT1, SNRPD3, VAMP3, RAP1B, MPC2, TMX3, PRPS2, SHFL, FAM174C, PAIP1, CHMP3, NIT2, RHOT1, RAP2B, NUDT21, CEP68, TMEM176A, OTUD4, COPS5, PDCD2, RAD23A, UQCRFS1, PACS2, IFRD1, EDF1, BTF3L4, MRPL32, SET, ZNF655, RAP2A, IPO9, TAF12, BCAS2, ITGAE, CIAO2B, XRN1, CHTF8, SERPINB1, DYNC1I2, MAX, NAA60, PTPA, DCK, TPST2, TSN, RFXANK, PSMB9, LYRM4, TYMS, TIMM10, ALDH9A1, MICOS13, RPL7L1, SCO2, ATIC, UTP18, SNX13, RBM6, TASOR, MR1, TMA7, TBC1D22A, FAM204A, PPP3CA, API5, ATF6B, CRKL, ATL3, TOB1, XPA, PKM, DNPH1, SCAMP2, SYF2, RPSA2, RBMX, RAB5C, POLDIP2, CACYBP, MRPS7, FAM13B, DEF6, GPX1, MRPL33, SFT2D1, BLTP2, METTL26, IKBIP, HDAC5, BCL10, OSTC, CERS5, PET100, USE1, HNRNPH2, SSB, XAF1, GSTM4, HDAC1, IFT25, ZDHHC20, ADSL, ACTB, HSPA1B, AP3S1, SCOC, PPP1R7, CALCOCO2, LYPLA1, NUB1, RAMAC, TOLLIP, ORAI2, DDX54, CERT1, FBL, GMPPA, PDHB, NDFIP1, AK2, SMIM3, ARL5A, MRPS10, SRPRB, NTAN1, ELOVL5, SDS, NRBF2, ARMC8, LILRB2, MOB1A, PTGES2, AGPS, PRKRA, TMPO, MTIF3, NDUFV3, RNF7, CORO1B, FAM3C, FBXO9, SEL1L, ADISSP, NOAZFP, MED8, ACO2, DPYSL2, CD302, TIMM50, MPV17, RNF135, DPF2, MAT2B, ADCY7, MRPS16, SRRT, ACADM, EIF4E2, SMARCE1, PTDSS1, JUN, EXOSC4, OLA1, TNFSF12, TSSC4, ACTR10, TM2D1, AKNA, UXT, NOP58, SKAP2, SRP54, DDX27, EIF2A, TPCN1, SPAG7, ARHGAP15, SNRPA1, DUT, TMED7, SYT11, GMNN, UBE2E2, ETFA, RALB, OTUD5, CCNDBP1, COMMD3, TEX264, ITPRIPL2, NGDN, RNF166, TCF12, COX16, PTS, CHMP5, C18orf32, SND1, CBR1, MRPS26, SNX17, SREBF1, ADAM10, ANKRD13A, CBX3, SLC39A1, AKIP1, DGKZ, PILRA, MDH1, ZC3HAV1, TP53I13, SMNDC1, KIDINS220, LAMTOR5, VPS13C, GOLGA7, TIMCC, IPO7, UBA3, SLC44A1, ABHD2, IFI35, TMEM230, GLRX3, EPS15, CHMP4A, RARS1, PES1, STING1, EPRS1, C22orf39, PSMB4, HBP1, IARS2, CCNG1, SMC3, EID1, AP1M1, SPTSSA, ATP2B4, ZSWIM7, DHX9, CTSB, USF1, IFI44, KLF13, EXOSC6, SPCS2, DHX30, PIK3CB, SPTLC2, NIPA2, AATF, SIGLEC14, CAPN1, ST6GAL1, CDC50A, EIF6, RBM26, PSMA2, SRSF1, DERL2, SNX27, TMEM258, BRD3, EXOC4, LSM6, CCDC25, ETFB, ITGB5, APMAP, DECR1, ABL2, LILRB1, PMVK, TOR1AIP2, THYN1, CARD8, IRF2, CXCL2, RAD50, FLI1, RSL24D1, GRHPR, SLC43A2, MRPL47, MFNG, HPRT1, ANXA4, CASP4, MVP, SAR1B, PI4KB, EMC7, CD58, VPS39, TOR3A, ST8SIA4, UROS, LAMTOR3, LYVE1, KDM3A, SECISBP2, MFN2, PPIE, PSMA5, MAPK3, RBM23, MNDA, SLC16A10, DPH3, SUPT4H1, ZNF800, SUZ12, SERTAD2, PLEKHJ1, MTPN, ANKRD13D, EIF4H, JAZF1, YY1AP1, IDH3B, KLHDC3, KCTD20, USP33, CDK6, CIAO1, CHP1, MED10, CIB1, G3BP2, CH25H, BECN1, CINP, UGGT1, GSTM2, MED4, VTA1, NCOA4, NDUFA10, TXNL1, LARS1, MRPL43, PAK1, PDCD4, BICD2, PHB2, POLR2J, MTHFD2, PACSIN2, KIAA1143, TIMM17B, IMPDH2, SNRNP40, PTEN, UBE2K, ABCE1, MT1F, CCT7, DCAF7, DDB2, ARHGAP27, RTF2, ACBD3, EIF2S1, NCBP2, MRPL13, MT1G, ARHGEF6, NT5C2, THEMIS2, SPECC1, YAF2, TMEM183A, AGAP3, SNRNP27, IGBP1, PLBD1
Column: 41598_2024_63592_MOESM13_ESM.xlsx-Table_S2-Unnamed_8

Genes (681): NGRN, ALDH1A1, SIN3A, DNAJB1, EXOSC4, MGLL, MRPS30, ETF1, MTIF3, DENND5A, DIP2A, COL18A1, BACE2, MAP4K4, SLC7A11, EWSR1, CDKN1C, TBC1D2B, ADAR, OXR1, HSPA2, SSR1, RNF14, ZDHHC4, DLGAP4, RASAL2, DDOST, SAMD8, NRIP1, RAPGEF1, NISCH, PRELP, ZMAT3, PKD1, HPS1, SNX9, BDH2, GRAMD2B, MYLIP, IFT57, TAF9B, PMEPA1, UHRF2, ST6GALNAC4, RAB22A, PCDH18, COLEC12, CUL1, KLHL21, FARSA, TBC1D7, SOS2, ILF2, DPP3, AXIN2, COMMD1, PLPP5, CAMSAP2, DDX5, IARS1, PFKP, SRSF2, KANK2, UBR5, AXL, TJP1, PHACTR4, CREG1, KPNA1, RNF220, ARHGAP26, GLS, RAB31, ASXL1, KDM6B, NR2F2, FTO, TMEM109, DNAJA4, ABL2, PDP1, CCT7, ATG9A, TBC1D15, FLVCR2, YLPM1, VAT1, NUP98, TRIM22, NUP188, SGK1, CTSA, MRPL24, TSPYL2, EXOC5, DUSP5, MEPCE, TMEM47, LARP6, SEMA3C, WFS1, MMP2, FAHD1, AFG3L2, TMEM160, JAM3, DNAJC8, ATP2A2, TSR3, SPAG9, SLIRP, TCTN1, SDHAF3, CXCL8, VSIG10, LAMP2, CHPF, CHST15, CRELD2, SEC24D, SCYL1, WDR26, NBDY, EFHD1, SLC25A36, POLR2A, LRP1, CEBPZOS, CPNE1, SPEN, CYB5R1, CDH11, EIF2B1, FASTK, ABLIM3, ATP13A3, ARAF, VCF1, KDM3B, DCTN1, SLC4A2, RPS8, SLC25A1, TRAK1, RASA1, SDHA, EIF4EBP2, NUFIP2, ZNF622, MGP, HNRNPAB, FAM107B, TTC19, CEBPD, CXCL12, MRC2, USP10, ATP6AP1, RABL6, EMC8, DIPK2A, CTSK, AHNAK, TNFRSF10D, SMYD2, CTSZ, AAMP, ZFP36L1, STK17A, FZD6, SSH1, SLC30A7, MAFF, MX1, GOLGA3, NAA60, MKNK1, PI4KB, SH3PXD2A, BRD2, USP9X, COX7B, SLC25A32, LGALS8, PLS3, IFRD1, TANK, PIGS, ELAVL1, RAB34, AKR7A2, PRPSAP1, CFH, CNDP2, KAT2A, TSPAN3, TRIM8, PPP1R12B, DKK3, NUMA1, OGT, NOL7, NFKBIA, ADD3, TUBB6, TANC1, MGMT, ATF3, GUCD1, GABARAPL1, DYNC1H1, FHL1, ATP1A2, SERPING1, RAF1, SNX19, WDR54, HNRNPA3, UBA1, GEM, CYBC1, MKRN1, PDLIM2, PLGRKT, UBALD1, LDHA, TAB2, SF3B6, SURF4, ATP6V1A, TMEM214, BCL3, NFKBIZ, COL1A1, GNG2, UBE2G1, EHMT1, FOXO3, RHOT1, TMEM263, COL6A2, HIBADH, SWI5, CCSER2, PPP4R3A, YARS1, ECD, COX7A1, COQ10B, SCCPDH, SRPRB, ZRANB1, CCDC80, SEC14L1, RCN3, MIF, MAGED2, ARL6IP5, SMARCE1, HMG20A, ANKRD17, MAT2A, LTBP1, ARIH1, RUNX1, NXF1, TMEM115, ICMT, EMC6, CSRP1, FRZB, NSUN2, TNFRSF10B, FUCA2, LTBP3, GOLGB1, PSMA1, NR4A3, MRPL3, PPIF, PLTP, PBDC1, CHMP1B, STARD7, ANKRD10, DMD, DNAAF2, EPS8, RAB29, IGFBP2, B3GNT2, SMIM30, ADORA2B, UBE2W, RRAS, NICOL1, LAMC3, TFPI, GNA11, NAB1, CBR1, TTC3, ARID5B, ATF4, BACH1, DAP, CAPN1, EIF2S2, RARRES2, CREB3L2, RPL31, AP2M1, MED14, TM9SF3, AHR, THBS1, DDX3X, GPS1, PML, SLC35A2, PHF1, SMAD3, SPSB1, XPR1, CHD1, IRF2BP2, SEC23B, ERRFI1, PCYOX1, ADH5, LPP, BPTF, ADAMTS9, FOXD1, BCKDK, SPRY2, STK24, PLSCR1, TIMP2, ITSN2, DEAF1, DCTN6, TMX3, TIMM17A, PSME4, SHISA5, UNC45A, DNAJB12, SIRT2, PDE4DIP, BCL6, ZIC1, ITGB3BP, CACYBP, SPON2, IRF1, STIM1, FLOT1, ATP6V1B2, HSPA9, PNMA1, TPRG1L, FRMD6, DCTD, NCOA7, AVL9, GBE1, PWP1, FBLN1, GLA, KDM5B, MRS2, PRPF18, MOAP1, BIRC6, IFT38, DCN, HMGCL, CPXM1, TOR1AIP1, PLEKHA3, TMEM181, C1R, UGDH, TRIM28, SCG5, GDF15, HSPH1, PROS1, ITGA10, FOXC1, SRGAP2, ARID5A, NPLOC4, NXN, GANAB, ADAM12, SCAP, FOXO1, GPRC5B, BNIP3L, LRIG1, TNFAIP6, INTS11, THUMPD1, COPS2, COL6A3, PLEKHA5, TBC1D1, ASAP1, GGPS1, EPB41L2, PTGDS, TXLNA, IFITM1, COL1A2, RPL39, EXT1, SLC39A13, MKKS, TMEM222, MAPKAPK5, GORASP2, DNAJB9, HBEGF, RAI14, CFAP410, TGFBI, CCNG1, LTBP4, RPL13A, SYT11, PLIN2, SNX1, TMF1, CLK3, DCAF8, STX7, PLD3, CNN2, FBXO32, TMED5, MED13, IPO9, DHX9, ADD1, PELI1, GPATCH11, EIF3D, P4HA1, MRPS35, RND3, SNAI2, PIAS3, QRICH1, RNF103, ZNF618, RAB21, MAP2K3, SCPEP1, CNOT12, RPLP2, NKAP, TPD52L2, ST6GALNAC6, HEXIM1, SNRNP25, CCNL1, S1PR3, SVIL, EIF3B, THAP1, SNX2, SMARCD3, TMEM41B, ANXA7, NBEAL1, MEAF6, WDR6, COL3A1, EXT2, SH3D19, CS, PTP4A1, EHD2, FBN1, KDM3A, SYNE1, TP53INP1, ROBO1, IGFBP4, TNFRSF1B, NUP153, PAMR1, C19orf12, VCAN, RASD1, ZHX3, TPI1, KLHDC2, HNRNPA1L3, PXDC1, PPME1, TLN1, RBMS1, VPS25, KBTBD2, PDGFRB, RPL12, NOTCH2, TMSB10, KDM1A, HNRNPF, AFF4, ADAM9, IFFO1, SMARCA1, ZNF32, UBA3, GLUL, UFSP2, STING1, MRPL9, ICAM1, PMM1, ABCA1, GAK, CTDSP2, KDELR2, MYC, ISLR, GTPBP2, PPP2R5D, RCN1, GSS, TIMM50, PRRX1, GORASP1, SEMA5A, SLC12A7, EFEMP2, HIF1A, TSPAN31, RAB1A, CCDC28B, LAPTM5, UFM1, C11orf96, HEXA, TPP1, PHLDB1, ZFAND5, RBBP6, SLC38A2, APPBP2, PPP6R3, PACS2, CYBRD1, GBF1, ZBTB18, GYG1, GYPC, TEX264, SBNO1, ATF7IP, MXRA8, PLCE1, SMC1A, C1orf198, RAB8B, RPS18, HIVEP2, AGPAT5, ZSWIM6, GPX3, EIF4A3, UBN2, ARHGAP29, DUSP11, SNTB2, SULF2, PNPLA2, COMMD3, MED29, MAF, TRPC4AP, WBP11, TASOR, RPL41, RHOBTB3, CCT3, HNRNPUL2, MVB12A, FBXW5, LAMA2, RSPRY1, SCARB2, ANKH, RBMS3, DMAP1, SQSTM1, GGT5, PPWD1, MPST, COL6A1, SASH1, CHD2, ELP2, MAP2K1, MAP4, SEC16A, PELP1, FAM89B, VPS41, TNFRSF19, LRRC42, USP11, XBP1, OSBPL3, LRRFIP2, PKM, OTUD4, BAG3, CDKN1A, TDG, IST1, RC3H1, TOB1, TSC22D2, SNRPA, SAV1, HSP90AA1, NONO, NCOA1, SLC35B2, ZBTB20, RABEPK, LAMP1, GNAI3, ATP1B3, MRPL34, CRISPLD2, MED27, PSEN1, SDHC, PTPN1, RHBDD2, NES, KLF9, NFKB1, NID1, CUL4A, RGS2, CALCOCO1, TWSG1, JOSD1, NDEL1, SLC12A4, DPYSL2, FSTL1, EIF2S3, WDR45, MYOF, ANAPC13, NMT2, SAMD4A, PMP22, DR1, ABRACL, JKAMP, LRCH1, LGALS3BP, GNB4, MEST, UAP1, SLC25A44, PCOLCE, LGMN, SLC38A3, SLC39A1, MYO1E
Column: 41598_2024_63592_MOESM13_ESM.xlsx-Table_S2-Unnamed_11

Genes (284): PLP1, GPHN, DYRK4, LSG1, OLA1, SIL1, GLRX2, STXBP6, C15orf40, JARID2, KAT6A, ABCA8, DNAJC18, SLC45A3, CPEB1, SMUG1, FBXW2, AFMID, TUBGCP6, EPS15, GPM6B, PPP2R2D, FLII, SIRT1, ZNF532, IPO7, SRSF9, SRGAP1, SMG1, MIF4GD, CREBRF, ZSWIM8, PTPRS, GRPEL1, ZDHHC17, RND2, ZCCHC10, CEP290, FANCL, TMEM70, SPPL3, FERMT2, ACTG1, RNF34, CNP, OGT, PTMA, COA4, QDPR, SCAMP4, PRDX4, PSMG3, LRRC37B, TF, NFKBIA, FAM8A1, TAP2, EFR3B, ARL6IP6, CS, GREM1, SLC35E2B, ZFP91, GINM1, DEF8, OGFOD3, NSRP1, RBM22, TMEM109, METTL21A, GLUL, MAG, LEMD2, ALG13, DDX41, CD46, NRXN2, SGK3, SAMHD1, MTMR2, KPNA3, TMA7, TJAP1, NDN, AIDA, NAXD, YIPF5, SENP2, CCDC127, KLK6, STAU1, FASN, ERCC5, KCTD7, TAB1, SESTD1, NRXN3, CLSTN1, MRPL10, YKT6, GAPDH, AGO3, OSGEP, PREX2, ULK2, ASPA, NIPA1, BLMH, MPC1, LARP7, CLPP, SPRING1, PPP1R8, ANAPC15, PDIA3, MBD1, TMEM101, RAMAC, MKKS, ECSIT, PIP5K1A, SGIP1, ACTR2, SGCE, HHATL, ZNF317, MBP, DEXI, NXPE3, STAT2, CCDC91, CLDND1, NDRG2, NACC2, UBE2F, INTS13, OSTC, MTPAP, ACTB, EBAG9, H1-2, ZNF793, TMEM69, ZMPSTE24, APPBP2, ANAPC5, CPEB2, HINT3, MRI1, ZNF622, MED21, SDR39U1, SF3B3, RMDN1, RHOT2, RBM17, CRYBG3, ZDHHC11, NFX1, UBLCP1, RCAN1, PLIN2, ACYP1, KLHL28, TSC22D2, PUM1, RAD1, MOB4, MTRES1, PTAR1, GSTK1, MIDEAS, COQ10B, SH3GL3, PTBP1, LDLRAD3, MAP7D1, RNF157, HNRNPF, THEMIS2, MAPK3, GPSM2, SRGAP2C, CALM2, PHB2, GTF3C1, SRP68, DYNC1H1, MAGT1, FAM13B, SIAH2, EXOC1, RNF126, SYMPK, AIP, PDXDC1, SFT2D2, MESD, TBC1D2, SZRD1, RPS6KB2, MYRF, RTF2, ARHGEF7, EXOSC7, TMED1, PPP1R11, ASTN2, GTF2H3, MBIP, IARS2, ARV1, MRPL42, STMN1, RNF139, SRRT, PEX39, NRAS, LASP1NB, CORO7, FAM13C, ESCO1, MTMR14, H3-3B, ATPAF1, COMMD1, WDR20, ALG5, FBXO44, ATE1, ARFGAP1, MAP2K2, DPYSL2, CDH19, CLCC1, EXOC6B, GALNT15, MRPS28, EP300, SAV1, GPR37, MTOR, EGLN2, NFATC2IP, ICA1L, WHAMM, TLK1, BCAS2, ZZEF1, EML3, NDRG3, RWDD4, BZW2, TNKS2, TMPRSS5, ATCAY, PTP4A2, VOPP1, TLN2, NCBP2, CASKIN2, FAM229B, TRPM7, LANCL2, UTP18, PMM1, WDR43, ABI2, HILPDA, AP5M1, CD164, RTN1, FBXL3, CACUL1, SLC35F6, PRPF31, CD82, TRAPPC12, WDR47, RTCA, GPATCH2L, PPFIBP1, APLP1, MAL
Column: 41598_2024_63592_MOESM13_ESM.xlsx-Table_S2-Unnamed_14

Genes (210): ADIPOQ, ICAM5, IL15, PTPRC, IL6, IAPP, SEMA4C, EFNA5, KITLG, NEGR1, BMP7, LAMA4, HLA-DQA2, TNC, IL16, IL13, TNFSF15, COL4A5, GDNF, FASLG, CCL3, SEMA3E, F11R, AGT, SEMA6A, IL7, CSPG4, FLT3LG, TNFSF12, EFNB2, CD80, INHBA, PSAP, C3, TNF, FGF7, OSM, CDH1, TNFSF14, APP, CD96, NRXN1, TNFSF13B, FGF1, VEGFC, IL4, TGFA, CD8A, CD99, LAMC2, PDGFA, COL1A2, CADM1, COL4A1, LGALS9, ENHO, HLA-DQB1, SELL, FGF5, GRN, CX3CL1, FGF9, HSPG2, PDGFB, C4A, COL6A2, CD86, HLA-DMA, SEMA7A, HLA-DMB, CCL5, BDNF, HLA-G, HLA-DPB1, ICOSLG, LTA, IL10, GAS6, C5, PDGFC, THY1, MAG, BMP8A, FN1, LAMB1, THBS2, CCL4, THBS3, LRRC4, GDF5, ANGPT1, BMP2, LAMA5, NPPC, BMP8B, ANGPT2, CD1D, LAMC1, JAG1, ALCAM, ICAM1, LRRC4C, LAMB2, FGF2, BMP4, VTN, SEMA5B, NRXN2, COL4A2, HLA-F, AGRN, HLA-E, HLA-A, COL1A1, COL6A1, IL34, SEMA4A, NRXN3, ANXA1, HLA-DRA, SEMA4D, CDH5, VEGFA, CCL2, CSF1, HLA-DPA1, HLA-B, CCL16, EFNA4, DSG2, NCAM2, VEGFB, HLA-DRB1, RELN, NMU, CNTN1, DLL3, IL1B, PTPRM, CLDN11, SEMA3C, NRG1, ENTPD1, CDH2, CNTN2, MIF, WNT5A, EFNB3, SEMA5A, TNR, DSC2, CD46, MPZL1, IGF1, SEMA6B, JAM2, TGFB2, SEMA3B, DLL1, NAMPT, MDK, CD6, NGF, TNFSF13, IL1A, TNFSF9, HLA-DRB5, ANGPTL2, CCL3L3, WNT7B, JAM3, EREG, CCL3L1, PECAM1, SEMA6D, TNFSF10, PGF, COL9A2, CD40LG, PROS1, L1CAM, PTN, OCLN, TNFSF8, HLA-C, HLA-DQA1, NFASC, TGFB1, GP1BA, CD22, CXCL12, TGFB3, NCAM1, IL33, THBS1, MSTN, COL9A3, SELPLG, ITGB2, HLA-DOA, LIF, SPP1, GDF11, EFNA1, SEMA3D, HBEGF, HLA-DOB, EFNA2, CADM3, EPGN
Column: 41598_2024_63592_MOESM14_ESM.xlsx-Table_S3-Unnamed_3

Genes (161): CD8A, CDH5, NRCAM, ADIPOR2, PODXL, CCR2, SDC2, TNFRSF25, GPR37L1, GPR37, NPR2, CD47, INSR, JAM2, DSG2, CD6, EPHA3, FZD3, CD99L2, KLRC2, ADIPOR1, FPR1, ALK, EPHA7, IL13RA2, NUCLEOLIN, CCR1, F11R, CADM1, PLXNA3, PVR, CDH1, NMUR1, TNFRSF1B, NTNG2, IGF1R, FGFR4, MCAM, NLGN3, EPHA1, EPHA2, PLXNA1, DAG1, PLXNA2, NCAM1, JAG1, PILRA, PLXNC1, TNFRSF13B, SPN, KDR, NLGN2, FGFR1, CX3CR1, IL4R, EPHA5, TNFRSF12A, FGFR3, CXCR4, SELL, NEGR1, EPHB2, TNFRSF17, EGFR, PDGFRB, LILRB3, SDC3, ERBB4, MRC1, CEACAM5, ERBB3, CLDN11, NTRK1, CCR5, LILRB1, CD44, CD40, PLXNA4, PTPRM, CD209, FZD5, FLT4, EPHB1, CD99, NOTCH3, NOTCH4, FZD2, LTBR, CD74, C5AR1, MPZL1, PLXNB3, NLGN1, LILRB2, SV2B, TLR4, TNFRSF13C, FZD6, PLXNB1, TNFRSF14, FLT1, TYRO3, ALCAM, NOTCH1, TNFRSF1A, IL13RA1, NMUR2, MAG, TEK, PLXNB2, CTLA4, TNFRSF10A, HAVCR2, IL1R2, SV2A, SDC1, NGFR, PECAM1, PDGFRA, ICAM1, FGFR2, KLRC1, AXL, CALCRL, LRP1, FLT3, TNFRSF9, PTPRC, SELP, FZD4, ITGAL, ADORA1, GPR19, CD72, L1CAM, KIT, CDH2, NCAM2, KLRG1, PTPRZ1, MERTK, DSC3, TNFRSF8, EPHA4, C3AR1, AGTR1, CSF1R, SORT1, CD22, CNTN2, CADM3, CD4, OCLN, PLXND1, NOTCH2, NTRK2, KLRK1, FAS, EPHB4, JAM3, NTNG1
Column: 41598_2024_63592_MOESM14_ESM.xlsx-Table_S3-Unnamed_4

Genes (78): TNFSF14, CDH1, TNFSF15, SPP1, TNFSF12, NAMPT, APP, F11R, THY1, TNF, TNFRSF9, OCLN, IL10, IL6, FLT3, CD86, ALCAM, NPR2, GDNF, CHDH, TNFSF10, EPGN, CD99, MAG, CD96, KIT, IL1A, ENHO, CD80, EGF, GRN, TNFSF13B, LIFR, CD46, CALCR, AGRN, PTN, VEGFA, ENTPD1, FASLG, OSM, SELL, THBS1, IL16, CDH5, VTN, ICOS, MIF, IGF1, CSPG4, NCAM1, PSAP, SEMA3F, MPZ, PROS1, CD40, PTPRC, PTPRM, CRYGC, GP1BA, IL2, TNFRSF8, CD6, SEMA3B, CD22, ERBB2, L1CAM, RELN, AGT, ITGB2, MSTN, IL4, FN1, SELPLG, NGF, LTA, PECAM1, NMU
Column: 41598_2024_63592_MOESM14_ESM.xlsx-Table_S3-Unnamed_9

Genes (6): TRMT6, TRUB2, METTL6, TRMT2B, TRMT11, METTL8
Column: 41598_2024_63592_MOESM15_ESM.xlsx-Table_S4-TRMT2B

Paper: PMC11144219 (part 2 of 2)
